Paper: PMC2680219
Source: Rummagene, which extracts columns of genes from supplementary tables. Genes are given as human symbols even where the study used another organism, and not in the table's order.

Column: ajmg149A-0588.nxml--Gene
Caption: (Table I). This deletion spans approximately 3.6 Mb across 2q23.3–2q24.1 and contains six genes (FMNL2–KCNJ3—**Table II**)  RefSeq Genes Across the Chromosome 2q23–2q24 RegionARL5ACACNB4STAM2FMNL2PRPF40AARL6IP6RPRMGALNT13KCNJ3NR4A2GPD2GALNT5ERMNPSCDBPACVR1CACVR1UPP2CCDC148PKP4DAPL1TANC1WDSUB1BAZ2BMARCH7CD302LY75
Genes (26): MARCHF7 BAZ2B NR4A2 GALNT5 STAM2 DAPL1 GALNT13 PRPF40A ARL5A FMNL2 RPRM ARL6IP6 UPP2 ACVR1 ACVR1C CD302 WDSUB1 CYTIP LY75 CCDC148 PKP4 GPD2 ERMN CACNB4 KCNJ3 TANC1
